Paper: PMC13681985
Source: Rummagene, which extracts columns of genes from supplementary tables. Genes are given as human symbols even where the study used another organism, and not in the table's order.

Column: mmc1.xlsx-miR-27b-5p_pred_targets-Ortholog_of_target_gene
Genes (576): FPGT ZNF507 GLCCI1 HSPBAP1 TLCD1 PCDH19 GOLGA4 GIGYF2 ETS1 CCDC39 GPR146 DAB1 SEC61A2 DUSP19 GRHL2 PCDHA10 MED27 PID1 FGF14 FGF2 H2AJ PLAG1 PCDHGB2 POU6F2 ANGPT2 GPR180 MTFR1L DDI2 HOXD11 BNIP3 NETO2 FGF16 TAF5L BTRC CACNA1D SUFU DOK1 ITGB1BP1 PTPN2 VAMP4 KCNJ3 CPNE8 PRSS35 ISY1-RAB43 TBC1D10A NCOA1 GABRB3 SESN1 TRPS1 RBM27 MCTP2 MARCHF3 NSUN3 NPTN SLC1A1 RNF44 SHC4 RANGAP1 SCN3A SLK RNF19A H1-2 KIF1B HRK ZNF737 PCDHA7 AMPH HECTD1 HIPK3 VTI1B ACKR3 WWP1 GAB1 PLCH2 RANBP3 PCDHGA10 ARID4A PCDH10 DNAJC16 TNPO1 B3GALT1 NXT1 CBL APPL1 CACNB4 RAI14 UBE2V1 NUP88 SYT17 NTNG1 METAP2 HDHD2 CBX6 BCL11B ZNF267 GHR DUSP5 SYT10 YY1 FBXO33 TMEM129 MYLK EEA1 TNRC6B NEDD4L ADGRB3 NFIB PCDHA8 SMOC2 PLPPR1 YWHAB RHOA ACLY WDR26 HNF1B PCDHA6 SMU1 FHIP1A RBM39 ZRANB2 DPP10 TBC1D19 NAV1 OSBPL10 CRIM1 PELI2 GORASP2 TSHZ2 PCDHGB3 PTPN4 YY2 TCF12 ZNF362 GYS2 BCORL1 SHROOM2 ENKUR SVIL CBLB PPP2R5E UTY PIP4K2A WNT2B TRAF3 KLHL14 ZRANB1 PCDHA9 PCDHGA8 GPC6 RALA RNF24 PCDHA2 PDE8A PDE4D PRTFDC1 ALDH1L1 LEF1 HOXA1 TBL1X ZNF385B JPH1 KLHL28 LIFR RAPH1 E2F3 RWDD4 CYRIB CXCL14 IDE BLOC1S5 SEC24D TGFB2 WDR41 PRELID3B TULP4 STRAP COL4A3 AGTPBP1 ZNF707 TTC14 GTF3C4 SLC25A46 PCDHA4 PHLDB2 PIK3CA UVRAG KLHL1 CYP26B1 PCDH1 MAK HMGA2 RALGPS2 TBC1D30 KLHL29 LIN54 TBCEL PAOX ZNF500 PCDHAC1 PSME4 GULP1 SPAG9 NOC2L SUV39H2 ZNF804B PEDS1-UBE2V1 PCDHGC4 GNAI1 PLXDC2 KDM2A PCDHGA6 SYCP2 JADE1 CEP43 MAP3K1 TAGAP DMRT3 ARRDC3 PCDHA13 ARFGAP1 SPRTN WBP1L TENM2 FYN LGALSL SLC2A12 SOX5 SYT14 YPEL5 PCDHGB6 PCDHGA11 ZNF488 CNOT6 GPATCH2 MIEF2 CDH12 CRISPLD1 PEAK3 ARL6IP1 PPTC7 DDB1 JAZF1 ZBTB16 ZNF736 UPF2 N4BP2L2 SINHCAF SSTR2 FAM216A CYP21A2 ARK2N CREB5 LRBA ZKSCAN4 LRRC4B HHIP WDR59 USP37 NFIA CDH6 DLGAP1 EXOSC10 NECTIN1 MINDY3 MED13 ANGPTL5 CALML4 COXFA4L3 CBFA2T3 MTMR10 QSER1 VPS13A KCNMB2 NDUFAF2 ZNF655 MATR3 JMJD1C NKTR CHODL SNX25 ADCY3 TGFBR3 GRM1 COPS5 VPS13B ZNF318 ASIC2 PCDHGA5 PRKCA KRT76 PCDHGA9 CREB1 NRCAM CHST9 ZNF415 PDGFC CLN8 PKD2 FIGN HS6ST2 MIB2 PPM1L PCDHGA1 TMEM200A CRTAP ATRX PTPN9 DGKB RICTOR AMMECR1 HIVEP2 TRPC1 GSTA2 PCDHGA4 PPP2R2D SFPQ MSTN ZNF557 ARL4A ARHGEF38 DPYD LRRC40 CCDC91 PCDHGC5 SMIM14 SYNJ1 SCYL2 CSDE1 FN1 CUL2 CPNE2 CCPG1 FOXP2 ZNF43 SP8 ERBB4 FAM91A1 PTGFR PLEKHM3 CCSER1 DST SREBF1 BCL2L13 PCDHGC3 RLIM PEDS1 FZD1 RUNX1T1 SNIP1 PDE8B GRIP1 HAPSTR1 FASLG ATXN7L1 PCDHA12 CHRM2 DNAAF9 MTUS1 XPR1 CACNA2D1 RTTN AMMECR1L STK40 NXPH1 ETNK1 HIC2 PRKAR1A ERC2 BRWD1 SFT2D2 KBTBD3 PABPC3 CCSER2 RPGRIP1L CNTNAP5 EDIL3 XKR4 PCDHGA2 PTGR3 PCDHGA7 RAB8A ZNF721 AHI1 MTMR12 DRD1 KCNN2 ACTC1 IGF2R CFAP298 LRP12 PCDHGB7 TXNRD3 ZNF236 TUBB6 SETD3 TMEM33 CNR1 MBNL2 ERH VEGFC SGPP1 TMEM132E IRS2 NKX2-5 HNRNPA3 HOXB7 PCDHA1 MOCS2 CYP4A22 MYO6 SLC44A1 PCDHAC2 FCHSD1 AGPAT4 ACVR2A LMO7 TFAP2B CLOCK TCFL5 BAHD1 TRIM71 ATXN1 IKZF5 BPTF RAB7A CSTF1 HOXC5 SPRED2 PAFAH1B2 EGLN1 HPS1 NPR3 SETBP1 PCDHA3 SEPTIN4 SCRT1 BACH2 JADE3 TMED5 PTBP3 LRIG3 UTRN TMEM200C ABI2 POU2F1 GUF1 NAV2 RND3 PABPC1 DOK3 HNRNPH3 NEXMIF ZFP42 AGPAT5 GLB1L2 TTC12 FBXO31 P2RX6 CAB39 MXD1 BMS1 SIX4 CDC37L1 SEPTIN11 ZBTB20 PPP1R12A CAVIN2 CCDC148 YTHDC1 RAB43 MRTFB TLR4 COL9A3 RIMBP2 ACVR2B NEBL UBR1 FHIP2A RGS7 YES1 CCDC85A CKS2 RAB28 TBC1D22B ARID2 FLOT2 GBP2 ZNF148 INSIG2 PEX5L PITPNA SNX30 ZEB2 TENT2 ISOC1 PACSIN2 NHS TUBGCP3 KANK1 NXPH2 ATP13A3 WWC2 ENOX1 STK25 SSBP2 STT3B DOCK3 BAIAP2L2 STX7 LSM12 MXI1 LNX2 PLPP3 CDH13 TLK2 MTDH ATF2 THAP1 ARRDC4 GREB1L ZNRF3 CCDC71L SLC1A2 PIK3R3 TMEM170B SOSTDC1 FSTL5 PCDHA11 PCDHGA3 TUBA1A DIXDC1 PRKAA2 ZNF804A DPP6 HIF1AN TRPM3 ATP2A2 SEMA3A ZBTB21 NELL2 SPIN1 UBLCP1 KDM6A MDH2 DUSP7 LMO3 MMP8 WNK2 UBN1 PCDHGB1 TENT4A ZNF579 USP49 ITGB1 PSEN2 DCUN1D2 BNC2 LBX2 PPM1E SUN2 RNF148 STC1 S1PR3 RBL2 STXBP5 MED13L MARCHF7 MIER3 PCDHGA12 MACO1 SEMA3D PCDHA5 PROX1 PCDHGB4 DOCK4 S1PR1

Column: mmc1.xlsx-Supplementary_Table_1-gene_name
Genes (12): KLHL14 HOXB7 TLR4 PDE4D DUSP5 SLC2A12 HHIP ZNF385B CRISPLD1 PDE8A TENM2 CXCL14

Column: mmc1.xlsx-Diff_expr_genes-PMID_39728450-gene_name; mmc1.xlsx-Diff_expr_genes-PMID_39728450-Unnamed_10
Genes (456): PBLD DSCC1 PTTG2 HGFAC PSPH CENPI FER1L6 PAG1 SPTB EXOSC6 CDK1 TDO2 SNX10 MTMR11 ASIC4 HSPB9 RHOBTB3 ADH6 HMGXB4 HOXB7 SKA3 BMAL2 SERPINA10 CMTM8 GPT2 NCAPD2 CHAF1B UBE2U CNTFR CBX5 NOS1 SUSD3 HIGD1C TM4SF4 SLC28A3 YPEL1 FLRT3 MASP1 EMILIN2 MGP AASS NAV3 IQGAP3 ASPA NUF2 CPA6 HSPB8 WNT16 SLC4A1 E2F1 PLPP3 APOA5 TACC3 PRXL2A C4orf54 NKAIN2 MCM4 PLK4 DNA2 CLU FTCD FDFT1 VEGFA HRG WFDC1 FBP1 QRFPR CDHR1 GLUL TK1 OSBPL1A CA2 PIMREG F9 DCLK2 KIF23 NSMF SGO1 RPS6KA2 WDR37 SERPINC1 VEPH1 PLA2G12B SLC6A12 TENM2 ITGA2B CCNA2 UNC79 GC SLC16A10 MAT1A DOT1L TTK ANGPT1 CPZ KIF4B MBL2 NOTUM MCM3 CDKN2B S100A12 ACSL5 PLK1 ITIH2 MT-ND4L PMEL SLC7A5 MCM10 KIF20A CEMIP HPD RAD51 CPB2 C1QA MCF2 HABP2 STING1 SYP PCBD1 CEBPD SERINC4 MT-CYB FGB CFAP90 TOP2A LACC1 RGCC CAV1 ADCY8 PPM1F SMC2 MT-ND1 C8A CILP CC2D2A KCTD21 UPP1 MT-ATP8 PDE8A ATP8B3 IL1R2 ORM1 APOA1 MPZL2 KIF15 DAW1 DTL THYN1 TBX20 KIF2C SLC25A48 TMPRSS6 CDKN1C PNPLA3 ETNK2 LPAR2 SIDT1 KHDRBS2 RHAG ATIC HJURP PCNA IGDCC4 BPGM CENPN MAPDA DCAF17 SPOCK1 GAD1 GINS1 WBP4 KLF15 HMMR SLCO1B3 BUB1 RASD1 GLDC GATA3 PROZ CRISPLD1 SHCBP1 CRB2 RSRP1 ERG CEP55 CCNB3 HSP90AA1 ZNF385B RECQL4 PIF1 FOXM1 SGPP2 E2F8 MPEG1 CRY2 LCT SQLE BTD SLC16A6 SFXN1 CCNO NUSAP1 GBE1 FANCL KCNH5 ACP5 C7 RFESD MT-ND6 ASPM CIDEA HGD PCDH11X SNX20 ATP1B4 WNT7A SLBP DCTD LGMN DEPDC1B ABHD17B F5 PLN RHOBTB1 BPIFB3 MYOD1 LITAF MYOC TLR4 ALB SLC15A1 BIRC5 CDC45 MCM6 APOA4 NMRK2 RRM2 SPC25 FHL2 DUT TTR CA13 AURKA ECRG4 NRBP2 NRSN1 TLR2 CAPSL TFPI2 WEE1 NT5DC4 CCNE2 AGT NDRG1 NCAPG2 EXO1 TMEM158 DNAJA4 MT-ND2 IGSF10 CENPE MYBPC2 NCAPD3 ZDHHC23 HEBP2 BMF CPS1 DPYS HMGCS2 AHSG TIMP4 KRT7 VRK1 POLE TGM3 ADRA2A LIG1 PDPN MIS18A FGG PTTG1IP G6PC1 NKX2-8 LCAT CKAP2 NDC80 SERPINH1 CCNB1 ITIH5 HMOX1 MCRIP2 TRAF3IP3 DNAH17 PRPS2 CPQ SLC43A2 DOCK11 CENPF TF DHFR ITGB3BP LMNB2 MAP3K7CL CYP2C18 HTRA1 MMUT MELK TRAIP NCAPH TENM3 MCM2 PHOSPHO1 LRATD1 BRCA1 SPON2 LAPTM5 ARHGAP19 CUTA RRM1 PBK SLC4A3 RGS5 ALDH1L2 ADRB1 MARVELD3 KNG1 MXD3 OPRM1 CENPQ BORA CDCA4 MARCO SEMA3G KNSTRN IL22RA2 PAPLN UHRF1 CDH23 CRABP1 SLC7A1 PTGER2 GASK1B HLF EDA GLS2 TRIM14 CXCR4 ACTBL2 MCM5 FABP1 GFPT2 KIF18A STMN2 ANK1 KIF11 SLC43A3 KLHL4 AMBP PDE4D KCNA2 PPIF FGA GAS2L3 KMO HSPA2 SHH TSPAN1 IMPG2 F2 MT-ND4 APOC3 TRPM6 SLC16A1 GTSE1 CENPL KAT2A SPP2 ALDH8A1 ADAMTSL1 SERPINB11 CENPK ITIH3 APOB KREMEN1 SLCO1C1 C1QB GLDN KLF9 ECT2 ZDHHC2 PRR11 ITGB6 RAD54B RFC3 HHIP PLG PTGDS C8B TPX2 CXCL14 CDCA3 WIF1 PTPRR PER2 C1S RACGAP1 FETUB MT3 TFRC KLHL14 KIF18B IL17REL IL22RA1 FAH B3GALT5 DHCR24 CIP2A PMM1 CYP2D6 LECT2 KNTC1 PHGDH STMN1 EPB42 SDR42E2 SLCO4C1 ATP6V0D2 HPGDS SLC26A9 APOH CENPS OTOA DEFB4A CDCA2 SLC2A12 MT-ND5 KNL1 VTN DMTN GALNT3 PDIA2 XDH TNIP3 ADH1C MSMO1 VGLL1 INPP5J DUSP5 KPNA2 ALDOB PPP1R14C A1CF E2F2 RNASE6 S100A14 DLGAP5
